Source: Rummagene, which extracts columns of genes from supplementary tables. Genes are given as human symbols even where the study used another organism, and not in the table's order.

Genes (7): CD44, KLF4, SLC7A5, HMOX1, SOD2, SLC3A2, GAPDH
Column: 41598_2023_37296_MOESM1_ESM.docx-4-Gene_Symbol
Caption: increases the intracellular concentration of phenylalanine in human and mouse GSCs (see Supplementary Fig. **S1**)  Supplementary Information

Paper: PMC10287723
